Paper: PMC4394195
Gene lists read by software from the paper's tables and supplementary files (Rummagene). Names were converted to human gene symbols, whatever the organism studied; row order is not kept.

Column: srep09718-s1.pdf-0-Unnamed_0
Caption: Supplementary InformationSupplementary Information
Genes (26): TBXT, TAL1, ACTA2, GATA4, KDR, CDH5, PDGFRB, CLDN3, GAPDH, PDGFRA, VIM, LMO2, TWIST1, ITGB1, SNAI2, PECAM1, ETV2, NANOG, FLI1, HAND1, ZEB1, CDH2, GATA2, TEK, CDH1, FN1
